Paper: PMC10747965
Source: Rummagene, which extracts columns of genes from supplementary tables. Genes are given as human symbols even where the study used another organism, and not in the table's order.

Column: pharmaceutics-15-02765.nxml--Enzymes
Caption: the changes in the other phase II catalytic enzymes during development is presented in **Table 3**  Ontogeny of phase I and phase II enzymes in human liver tissues. Fetus: 0 years, neonates: 0–1 months, infants: 1 month–2 years, children: 2–12 years, adolescents 12–16 years, adults: >16 yearsCYP1A1Gene expressionCYP1A2CYP1B1CYP2A6CYP2B6CYP2C8CYP2C9CYP2C19Western blotCYP2D6CYP2E1CYP2J2CYP3A4CYP3A5CYP3A7CYP4A1CarboxylesterasesFMO1FMO3ADH1AADH1BADH1CADH2ADH3ADH5EPHX1PON1PON2AOXUGT1A1UGT1A3UGT1A4UGT1A6UGT1A9UGT2B4UGT2B7UGT2B15UGT2B17SULT1A1SULT1A3SULT1C1SULT1E1SULT2A1GSTA1/2GSTMGSTP1GSTZ1
Genes (41): ACOX1, ADH1A, ADH1B, ADH1C, ADH5, CYP1A1, CYP1A2, CYP1B1, CYP2A6, CYP2B6, CYP2C19, CYP2C8, CYP2C9, CYP2D6, CYP2E1, CYP2J2, CYP3A4, CYP3A5, CYP3A7, EPHX1, FMO1, FMO3, GSTM2, GSTP1, GSTZ1, PON1, PON2, SULT1A1, SULT1A3, SULT1C2, SULT1E1, SULT2A1, UGT1A1, UGT1A3, UGT1A4, UGT1A6, UGT1A9, UGT2B15, UGT2B17, UGT2B4, UGT2B7

Column: pharmaceutics-15-02765.nxml--Transporters
Genes (13): ABCB11, ABCC3, ABCC4, ABCG2, ATP1A1, SLC10A1, SLC22A12, SLC22A8, SLC2A1, SLC47A1, SLCO1B1, SLCO1B3, SLCO2B1
